Paper: PMC9528771
Source: Rummagene, which extracts columns of genes from supplementary tables. Genes are given as human symbols even where the study used another organism, and not in the table's order.

Column: CPR-55-e13286-s001.docx-0-Gene_symbol
Caption: different expression levels according to the data when compared between groups (Figure 4B, Table **S1**)  Table S1  Click here for additional data file
Genes (75): ABCB1, ABCC2, ACP5, ADGRE2, ADIRF, ADRA2A, ASB5, ASXL3, BCAS1, C1QL1, C1orf226, CACNA2D3, CD24, CELF2, CEMIP, CES1, CLCA2, CYP19A1, DLL1, DLX6, DPP4, DRD2, EML5, ENTPD1, EREG, FBLN2, FGD4, GABRB1, GPC3, GUCY1A2, HAPLN1, HEY1, HS3ST1, IGFBP2, IL24, IL6, INMT, IRX1, KCNK12, KIF5A, KRT16, LRRC17, LSAMP, LYPD1, MEGF6, MIA, MMP27, MMP3, MPPED2, NCAM1, NGEF, NLGN1, NLGN4X, NLGN4Y, NR0B1, NSG1, PPARGC1A, PTGIR, PTN, PTPRE, RBP1, S100A8, SCN2B, SCN4B, SFRP2, SFRP4, SLCO4A1, SORBS2, SOST, SPP1, STK33, SUSD2, TFAP2A, TMEM151B, VSNL1
